Paper: PMC12721125 (part 140 of 164)
Source: Rummagene, which extracts columns of genes from supplementary tables. Genes are given as human symbols even where the study used another organism, and not in the table's order.

Column: peerj-13-20467-s006.xlsx-c5_go_v2023_2_Hs_symbols-Unnamed_876
Genes (160): RAP1A, SLC15A4, LRRC8D, NLRP1, SOCS2, NOTCH1, MAPK14, KHDC3L, TRIP13, MTOR, S100A8, TNFRSF6B, SLAMF6, ZNF365, PTPN11, PDGFA, PHEX, UFL1, LMBRD1, SHB, LRP4, SMR3A, KDM1A, RAET1G, RGN, ZCCHC3, TBCC, TRIM56, MAPK11, MRPL51, PLCL2, SELENOI, ZNF18, SPOCK2, NPAS2, TRIM62, ROCK1, SLC41A2, MSRB2, TTLL11, THY1, OR4C13, TTC12, TTL, PPP2CB, MYL4, MAPKBP1, ZNFX1, KIR3DL1, TPR, SERP1, NOL3, PIK3CG, RHOQ, MACROH2A1, PHF23, TNIK, NCKAP1L, SLC8A2, SOHLH1, RAB3IL1, PAX5, OR52N1, SLC4A4, ODF2L, SNX30, TNNC1, PANX2, SAFB, SETD2, MINK1, MTDH, TBC1D21, WDR83, OGT, TMEM115, TAB1, HOGA1, TBC1D2, PA2G4, SHROOM4, SCIN, TCTA, LILRA2, PRKACA, P2RX1, TIAM2, SSTR2, PSMB1, MAG, PROX1, THBS1, SH2D3C, LAMC2, UBR2, ZC4H2, NR4A3, RPL10, DRC11, SARS1, VEGFA, OVOL2, UCN3, RFT1, PAK1, LONP1, SPEF1, PACSIN1, TRAF6, NOMO1, PIAS1, NR4A2, TYRO3, LIF, SLC25A31, PLN, VEGFC, NLRP10, ZKSCAN3, TGM2, RGPD2, RGS2, PIN1, MFSD2A, TRIM48, ROCK2, PRKAG1, TENM1, METTL3, PPP1CA, TMEM175, OR1I1, PDCD6, LAMTOR4, TTK, LGALS3, ZBTB17, RTN4RL1, TTN, UBE2J2, TESK1, SCN1A, MMP24, P4HB, SPACA6, VTN, SPPL2C, TAOK1, ZFYVE16, SBF1, SLC44A4, MAP2K6, RUBCN, PBK, MT-ND2, TUBGCP3, PER2, RPTOR, TOX, SPRED1

Column: peerj-13-20467-s006.xlsx-c5_go_v2023_2_Hs_symbols-Unnamed_877
Genes (161): PRKAG2, LRP5, LILRA4, TESK2, LAMTOR5, TRIM49, TSGA10, METTL4, NLRP11, TENM2, MT-ND4, PLPP3, TWF2, TYROBP, NLRP12, THBS2, MOB4, SLC4A5, WFDC1, PARP16, SESN2, PDGFB, VEZT, UCP2, SPTBN4, RHOQ, TNF, SLC25A32, NRARP, RGS20, SCN1B, TBC1D20, TTC21A, SARS2, SH3BP5, SLC5A6, TEK, KDM2B, ZIC1, HPD, NOTCH2, SSTR3, TAOK3, MTNR1B, PACSIN2, RAB3IP, TAB2, MTCL1, PINX1, ONECUT1, TUBGCP4, SAFB2, SLC44A5, SHTN1, PACSIN1, PPP1R12A, TRADD, TLX2, OR52N2, PER3, OR4C15, TTLL13, RPA2, S100A9, PPP2R5C, MAPK12, KIF18A, ROCK2, RPL23, PRR7, VEGFD, SLC8A3, LPA, SOCS3, RIGI, RRH, UCP1, LAMTOR2, LILRA2, LGALS8, TIAM1, TRAF7, PAX6, TMEM127, P2RY1, TNFSF18, SMR3B, ZNF181, SNX32, SLC41A3, RAF1, TUT1, NOMO2, DRC11L, UFM1, ZMYM5, PIAS3, MYL5, PDZK1, MAP2K7, WASL, OR1J1, MTR, PTCD3, TBCD, OXTR, PALLD, TNMD, UBE2K, SPRED2, NCMAP, NR5A1, ZFP36, TRPM4, RGPD3, SPEF2, PHIP, TUB, ZNF385A, TBC1D22A, PCK1, TRIM58, PIK3R1, CIMAP1D, PIK3R3, TOMM7, LRRC8E, RHOA, PANX3, PTPN22, MAPK3, TP53, PABPC1, PLG, SOHLH2, SERAC1, NPAS3, RAPGEF2, KIR3DL2, PRKAR1A, SPACA7, SLC11A1, ZNHIT1, SETDB2, ZEB1, RUVBL1, MAGED1, RTN4RL2, SC5D, UBR3, MRPL52, MFSD8, SHH, NOS1, LOX, ZBTB18, PSMB10, SLC17A5, MAD1L1, SPOCK3, MAPT

Column: peerj-13-20467-s006.xlsx-c5_go_v2023_2_Hs_symbols-Unnamed_878
Genes (162): ULBP1, ZMYND8, KDM4A, SLC25A33, RGPD4, ZFPM1, MAPK13, OR52N4, SCYL2, PRKAR1A, PTPRC, PCSK9, ZRANB3, S1PR1, RAG2, PDGFC, PIAS4, UFSP2, TBCE, TIFAB, RPS14, TSPAN6, KIT, TXK, SLC6A8, ZEB2, PDCD10, RUVBL2, SLC17A6, PAX7, P2RX7, PTGDS, ONECUT2, LRP6, SRC, SALL1, TRIM59, TMEM131L, NOMO3, VIM, SLC46A1, RAPGEF3, PABPC4, LPL, SSTR4, ZPR1, TRAF1, TNK2, TRIM49B, TATDN1, NRP1, PPP1R16B, PACSIN2, SCN2A, LANCL2, TPD52, TTLL2, PEF1, LPIN1, PIK3R6, OR4C16, RPA3, MTSS1, TESMIN, MTM1, TENT5C, PIWIL2, SNX33, PLK2, MRPL53, PAFAH1B1, P3H4, SLC8B1, SOS1, IRAK1, SHLD1, PEX14, MOSMO, RGS3, TUBGCP5, SERINC1, TIAM2, TTC21B, TENM3, UBE2L3, TAB3, SCG5, MARCHF6, RIPK1, PPT1, SLC15A2, TMEM106B, VEZT, SPON1, PRKAR2A, SPACA9, TSNAX, TNN, PIAS1, MT-ND5, MGA, TOMM70, UNC13A, PSMB11, SPRY2, NR5A2, SNAI2, LHX2, NOTCH3, LILRA5, OR1J2, NPAS4, TBC1D21, MYL6B, RNASEH2B, NCOA3, PHOX2B, SOCS4, MAPK7, PIK3R2, SCAP, PRRC1, NLRP2, TNIP2, MAD2L1, MAP3K10, PARP6, SPRY1, TRHDE, THBS4, RUFY3, RPE65, NOS1AP, RHOB, WNK4, PLXDC1, UBXN8, ZNF182, SH3BP5L, NLRP12, SLC4A7, RRM1, SGMS1, LRRK1, WFS1, RABEP1, UCP3, SIMC1, KIF22, TUT4, ZBTB2, TULP1, MALT1, LARGE1, OFD1, ZNF668, PALM, MGARP, SF3B6, MTOR, TBC1D22B, HPDL

Column: peerj-13-20467-s006.xlsx-c5_go_v2023_2_Hs_symbols-Unnamed_879
Genes (160): PAX8, PACSIN3, OPN4, RGS4, FYRD1, LILRB1, PIAS3, PARP8, TYMS, MTSS2, PLN, PDCD4, SOS2, TTLL12, ZBTB20, PIKFYVE, ZBTB35, LRG1, SEC11A, MAPK14, OR52N5, RIPK2, SLC15A3, LRRK2, TNR, ZNF184, TOR1A, PRKAR1B, KLF4, MAP3K11, RGPD5, SOBP, TEX11, MT-ND6, SOCS5, PRKCB, HPGD, PEX1, SPOPL, WNT5A, SALL2, UBE2L5, SIRT2, PACRG, OLA1, TUBGCP6, RHOC, TOX3, LRP8, ULBP2, TIE1, SCARA3, PPP2R3A, THSD7A, SLC9A1, SLC17A7, RPL23, TRAF2, MRPL54, TMEM108, TMIGD1, TULP2, MAPK8IP1, SLC52A3, PTPRJ, TLR2, LARGE1, SERINC4, MIB2, NDFIP1, TRIM6, RORA, RPA4, MAN2A1, LPIN2, KDR, SDC1, MAD2L1BP, PABPN1L, MUC1, UFL1, PID1, NLRP3, RARRES2, TRIM10, NLRP13, TASL, SFRP1, ZNF10, RPS6KA5, PRAME, NSDHL, RARA, PDGFD, TET1, TTLL3, LILRA2, VSIG10, TSNAXIP1, PDE4B, SLC4A8, MIB1, VNN1, TOM1, SH3GL2, PRSS22, NOS2, IRAK2, LBP, UCHL5, MYL7, PSMB2, KIF2B, RS1, SHLD2, NPM1, TENM4, SLC46A3, SGMS2, TBC1D22A, NRROS, MOSPD1, PIK3R3, PTGER3, SLC25A36, SPACDR, SNX4, ZFP36, PIBF1, WLS, TUT7, PFDN5, TPO, IFT56, TBCEL, SRPK1, SRC, TRIM49C, S100A10, UNC13B, MTOR, OR4C3, UGT1A1, SAA1, PALMD, ZZEF1, SPRY2, ZNF830, NOTO, STAT3, PLXNA4, PA2G4, RUNX1, RABEP2, PAK2, SCN2B, OR1J4, PKD1, SLC7A11, TBC1D24

Column: peerj-13-20467-s006.xlsx-c5_go_v2023_2_Hs_symbols-Unnamed_880
Genes (161): XCL1, LILRB2, SLC4A9, PIM1, SLC17A8, VPS13A, PAEP, MIDEAS, SLC7A7, TSPAN8, LILRB1, PRTN3, RREB1, PTGES, SRMS, UMOD, TLR4, NLRP7, RHOD, MTLN, SLC5A8, RPE, SPAG17, MTCL2, TIGAR, SH3BGRL, SLC25A37, TEX15, THY1, NOS3, RABGAP1, MYL9, PDE4D, TBC1D2B, UBE3A, SLC9A2, NEDD9, ZZZ3, OPA1, RPL23, S100A8, ULBP3, SOX6, TNIK, RPS6KB1, TRIM60, KLK3, TBX21, TPM1, RUVBL2, SPRED1, PLXNA3, TEX11, MAP3K12, WNK2, PRAMEF6, LRIG2, TP53, PAK1, LARP1, SERINC5, TCAP, TBC1D12, OR4C45, MAPK8IP2, RASGRP1, SCN3A, SDC4, SLC47A1, ZNHIT1, RARB, URI1, MUL1, TRIM49D1, MUTYH, ZNF124, PRKCG, IRAK3, PKD2, TTLL4, PHAX, MAPK15, SSH2, TMIGD3, LRRC32, TRAF3, PIAS4, ZNF189, PACSIN1, PDGFRA, TTC29, LPIN3, MAD2L2, PALS1, UNC13C, MRPL55, ZNF134, LCK, TRIM11, PPP3CA, SHLD3, ZFP36L1, MICALL1, TXK, PEX10, PCSK1, TESPA1, UFM1, PADI6, HPGDS, SLC15A4, RGS5, UBA3, LSR, PIH1D1, PRKAR2A, NUAK1, PAK3, STIL, SFRP2, NPM2, RGPD6, NOTCH1, TULP3, SAMHD1, NOVA2, PAX9, TOR1A, MTPN, SOD1, RUNX3, UBE2L6, SKA1, PICALM, MAP1B, OR10J5, RIT2, PSMB3, OR1K1, SCARB2, TP53INP2, TRAF3IP2, SIRPA, SALL3, PYCARD, KHDC3L, TBC1D22B, KIF2C, MPHOSPH9, PIK3R4, OR52P1, SNX5, NLRP14, PLXND1, SRC, MARCHF7, ZBTB21, TWF1, PDCL3, VSIG10L2, NSMAF

Column: peerj-13-20467-s006.xlsx-c5_go_v2023_2_Hs_symbols-Unnamed_881
Genes (159): UPF1, SGF29, KIF14, TRAF3IP2, MPIG6B, LARS1, RLF, PML, USP14, LILRB2, SSTR1, OR4C46, NEFL, SALL4, TRIM61, MTSS1, TPCN1, PTGS2, SCD, UBE2N, LCP1, MYB, PKHD1, PRKAR2B, PIK3C2A, MUSK, PDPK1, PAIP1, PRKCI, MADD, PSAP, NPAP1, WAS, OR1L1, PIDD1, SKA2, TBC1D14, MARCKS, PYDC1, LRP1, SP1, PCDH17, S100A9, TXK, MAP3K13, SOX14, PPP3R1, TBC1D24, OR1D2, PAFAH1B1, TYK2, SRF, TSPY1, OR52R1, RPTOR, RPEL1, SIRT1, MTOR, RWDD3, UBTFL1, NUAK2, RRP8, SLC9A3, PARD3, WNK3, LPL, RPL26, SORBS1, TEX19, SCN3B, TNMD, TRAK1, TIE1, RBCK1, ZNF287, SHPK, TTLL5, SSTR4, MRPL57, TXN, UBD, PBX1, STK3, TFRC, TCF3, PSMB4, NPHP4, ZRANB3, KLK5, SLC22A13, ZBTB35, TPR, TPT1, NLRP2, MAPK8IP3, SNX6, MICALL2, TIRAP, SLC47A2, XCL2, ZBTB22, MKLN1, NOD1, RABGAP1L, NUDT19, UMOD, SLC5A1, PHB1, NR0B1, OR2A4, ZNF195, UNC13D, HPRT1, PDE4D, MAP2K1, NOSIP, RGS6, PDGFRB, IFT70A, TRAF6, LTBP3, SPRED2, TNF, SMG1, RYK, PCSK1N, PIK3R5, PIBF1, TM7SF3, SEC11C, MAPK3, ZFYVE27, LIME1, TRIM13, TERF1, LITAF, SARM1, RARG, SPAG6, TBC1D3, SLC25A38, PKM, LRRC4, MYLK2, VPS13B, KIF4A, PEX12, PRAMEF9, SLC17A9, SHFL, RGPD8, SERPINA12, IRAK4, UFSP2, PAK5, TRIM49D2, RHOJ, SMS, SDCBP

Column: peerj-13-20467-s006.xlsx-c5_go_v2023_2_Hs_symbols-Unnamed_882
Genes (160): UQCC2, OR52W1, PAK6, TBC1D2B, TYK2, NLRP2B, RPRD1B, NOTCH1, PAK4, MYADM, STK36, SHMT1, TRAF2, NUDT7, NUP62, URI1, LTF, SSTR2, TMED10, XCR1, MPL, TBC1D16, ZNF133, PRKCD, RNASEL, SPRY1, SNCA, SIRPA, SARS1, SORL1, LBP, SASH1, SMPD1, MYO18A, SCD5, IRGC, TBC1D30, RSF1, TNN, SIRT2, ORC2, WNT3A, MTPN, NODAL, PSEN1, SPAG8, KIFAP3, TRAF5, MAP2K2, TCF7L2, SLC39A10, TSPY10, TGFB1, TTLL6, SP100, UBE2A, MYCBP2, TRIM46, PDZK1, RPIA, PCDHGA3, TNFAIP3, TLR3, SNX7, RRAGA, LPXN, PAFAH1B2, SLC9A4, PKIA, RIGI, PRICKLE1, POMC, PIK3R6, WASF1, SLC25A4, NPC1, ZNF572, SLC5A10, ZHX3, PAIP2, PIH1D1, NELL1, PYM1, PRDM1, TPCN2, SLC48A1, VPS13C, OR1L3, PRKCZ, KLK7, MAPK4, PCSK4, LIPG, TRIM14, MARF1, TFAP2C, USP22, MAPKAP1, KIF1B, PIK3CA, PBX2, TRAPPC12, UGT1A1, NPR2, SRSF6, UCN, SELE, RYR1, PHB2, PEX13, STAMBPL1, UBE2R2, MRPL58, ZSWIM7, TRIM62, MICOS10-NBL1, LIMA1, PTPMT1, TYRO3, PSMB5, PKN1, LRP4, POFUT1, OR4C5, LRRC4C, SKA3, UMODL1, TREM2, RGS7, SECISBP2, TXNIP, PARK7, MLEC, RBM14, LDB1, SLC18A1, PID1, MYBBP1A, RARRES2, TIMELESS, PDGFA, OSBPL8, SH2B3, RABGEF1, RHEB, ZBTB24, SCN4A, TRIM5, MAEA, SESN2, HRH1, S100A6, NR0B2, MAP3K14, SPATA7, PDPK1, LOXL1, S1PR1, ZNF197, TIAM1

Column: peerj-13-20467-s006.xlsx-c5_go_v2023_2_Hs_symbols-Unnamed_883
Genes (158): TGFB2, UGT3A2, PEA15, PON1, S100A9, TCP1, SH3PXD2A, SLC18A2, NOX4, RASA1, MINAR1, SPPL2A, HSD11B2, LYAR, NOL3, LRG1, ZNF134, ZNF580, MYH9, PKMYT1, PIK3CG, TBC1D17, KLF1, TTLL7, NXN, UBE2C, WASF2, NPTN, SSUH2, OSGIN1, TNR, LIMD2, TYK2, MAPKAPK5, RPN1, NPEPPS, TGFB1I1, TRIM15, TYRO3, MARVELD3, RING1, UBE2S, MAEL, RNF10, XIAP, SCN4B, ZMIZ1, MPLKIP, RBM47, NUDT8, MTTP, TTK, PKNOX1, TYROBP, TSPY2, MAP3K13, SEMA4A, MAPK6, LPL, PARP1, STK4, SLC25A41, LRP6, SLAMF8, PRKCE, UNC5C, SORT1, SAR1A, SATB1, RABIF, SLAIN1, TREM2, PHC1, PSMB6, TLN1, SPNS2, TBC1D3, SCFD1, QKI, SNX9, SIRPB1, PSEN2, WNT5A, USE1, SSTR3, SBNO2, PAIP2B, SPRY2, PDGFB, TRPC5, TIPARP, TNFRSF13B, PIH1D1, TRIM63, KIFAP3, PRKG2, TRAP1, TRAF6, SHMT2, SLC9A5, PBX3, PALLD, TRIM51, LDB2, MMS19, PEX14, PTPN1, TFPT, NEURL1, PCARE, TREX1, USP33, OR1L4, LLGL1, ZBTB25, PDX1, OR4C6, ZNF2, SMPD2, MAP3K20, OVGP1, KLKB1, RTF1, NR1D1, TBC1D31, PRKACA, RGS8, MYBL2, VPS33B, LCE1D, IRGM, STIMATE, MRPL9, RPRM, RRAGB, PIK3CA, MYO18B, POGLUT1, LRRC8A, TLR4, ULK1, SPAG9, PRICKLE1, SORD, PCSK5, RIN2, SECISBP2L, PAFAH1B3, RYR2, PKD1, SFTPB, USP26, SLC39A6, NLRP3, SLC4A10, PCLO, TMED2, SLC5A2

Column: peerj-13-20467-s006.xlsx-c5_go_v2023_2_Hs_symbols-Unnamed_884
Genes (160): PELI1, ZNF16, MAP3K7, SLC4A11, OR1L6, HSD17B1, ZBTB26, SLC25A42, IRGQ, STAT1, RIN3, MAPKBP1, TBC1D32, RGS9, KLF10, SPAM1, MAP3K3, XBP1, PKD1L1, RRAGC, TGFB2, PIK3CA, LLGL2, STXBP3, SATB2, LYN, NPTX1, RASIP1, MYCBP2, PCDH15, SAG, UBE2W, POPDC2, ULK2, MYADM, SCARA3, SELENOT, VPS35L, TJP1, SCN5A, RPN2, TDG, SPRY2, OAS1, SLC11A1, PER2, PSENEN, NLRP4, RAC2, POU4F2, TRAIP, OR56A1, LDHC, PACRG, RPS15A, USP8, TNFRSF14, NF1, PEX16, LRIT3, TRIM16, PSMB7, SDCBP, PBX4, MYC, OR4D1, TREM2, TTL, SLC5A5, ZNF202, MASTL, UAP1, SHH, SLC9A6, NR1D2, SGMS1, UBAC2, SIRPG, MAGEA4, TMEM132A, WDR1, MPPE1, SSX1, TGFBR2, URI1, PIK3R1, PROM1, MNAT1, TTLL8, SOX9, MYO1A, OXSR1, ZP3, TSPY3, TOP2B, USP47, RBPJ, TRIM64, NOP53, SEMA4D, PRICKLE2, KLRB1, TBC1D2B, TRIM51G, LRPAP1, SMPD3, WHR1, SLC18A3, NPM1, YES1, PCSK9, TRPV2, UNC5D, LIN28A, TREX1, PLA2G3, NPIPA1, UBE2E2, TRIB1, PIK3CG, MYLIP, PRKCZ, SLAIN2, RNF20, MRPS10, LPO, PCSK7, LRRFIP2, PARP2, PAN2, RUNX1, PKN2, TRH, PALM, TBC1D30, PDGFC, S100B, SOCS4, PAIP2, VAMP2, MAPK7, PRKCA, SAR1B, SOS1, PTRH2, UBASH3A, SPRY3, RAB1A, SLC46A2, SPPL2B, TLN2, ZNF136, SIRT3, MINK1, PAM, TLR6, NUS1, KITLG, LCOR, PHC2

Column: peerj-13-20467-s006.xlsx-c5_go_v2023_2_Hs_symbols-Unnamed_885
Genes (157): SCRT1, RUNX1T1, NPY, PFN1, LIPC, ZBTB3, TRIP10, RNF4, PACSIN2, SPTBN4, MAPK8, LOC100533997, SLC9A7, PALMD, ZNF205, PAN3, RHEB, SLC5A6, RPS27L, SEPSECS, TTLL1, ZBP1, PROM2, SHOX2, OAS3, MYDGF, NR1H2, UPK1A, UAP1L1, TRIM56, UBAP1, VCAM1, XCL1, MYD88, MR1, SP7, SPRY4, TRIM17, PDCD6, SDR16C5, LRAT, LRRC4B, MAP3K4, VAMP3, PEX19, SOS2, SOCS5, PKD1L3, SEMA5A, ITK, PRKACA, TRIAP1, LDLRAD4, SASS6, PSMA6, TSPAN12, SGMS2, RRAGD, SLC4A4, KLF11, SLC1A1, PANK2, USP18, SLC1A4, SCARF1, UBE2Z, OR1L8, TNFRSF21, WNK3, PIK3R2, REG1A, MAPRE2, MYH10, NPPA, UNC13A, RPTOR, SUDS3, PLCD3, OC90, PBXIP1, NPLOC4, RAB27A, STK25, SCN7A, VTI1B, UXT, SLC18B1, TLNRD1, MRPS11, OR56A3, RB1, STAT3, PIK3CB, PHC3, LMAN1, SMPD4, PARP6, TBC1D3, PCDH8, STAG2, SLC25A44, TRIM10, PSMB8, TPBG, PKP4, MAX, TTLL9, TREM2, SKIC2, TLR3, PAN2, HSD17B10, PPARA, PRKD1, LDLR, NPEPL1, TDP1, PRKCD, SAMD14, RIPK3, UBE2K, TMIGD3, TMEM167A, RNF113A, NLRP5, NF2, TBC1D5, PIK3R3, UBE2I, MIOS, P2RX4, SLC7A1, ZNF140, LRP1, OR4D10, PUM2, RACGAP1, TGFBR1, ZNF219, THBS4, SPARC, KLRC1, PEX1, LYZ, LRRK1, SPPL2C, PCYT1A, MYO1B, PDGFD, MYLK, MAP3K8, SIT1, POPDC3, TSPY4, SAXO1, MOCS1, TRIM64B

Column: peerj-13-20467-s006.xlsx-c5_go_v2023_2_Hs_symbols-Unnamed_886
Genes (156): SKAP2, PRR7, RBBP9, MYH11, SIM2, SLC2A1, TRIM32, MAEA, TRIM21, OR1M1, SCRT2, PAN3, MAP6, SLC7A5, PSMB9, NFAM1, SLC9A8, SEC11A, SMPDL3A, STAT6, TMEM201, OR56A4, MYO1C, PRKDC, RACK1, MRPS12, SCG2, RICTOR, TPM1, KLF4, PCDH9, TMSB4X, TXN, MTCL2, STK3, PARK7, RPS6KA2, URI1, TTLL11, LRCH4, MAPT, ZC3H12A, KLRC2, PANX1, PDCD6IP, SERBP1, NPM1, HSD17B12, OGT, TMEM167B, MS4A4A, UBE2S, SUFU, QRICH2, MYO18A, LMAN2, RNF40, VDR, SPX, SARM1, LRP2, XPO4, SPMAP2, SLC6A1, PPARG, SAXO1, ITM2B, MAJIN, VWF, SKIC3, TBC1D5, WNK4, PCBD1, TRIM2, ZNF208, KLF12, NR2E1, MBD4, PEX2, VCP, TSPY8, LMBRD1, LEF1, TREX1, SRD5A2, PKD2, RRM2B, PSMD10, MAPK9, PEX10, MAP3K5, UBE2D3, SLC8A1, PIK3R3, PGF, STAG3, LDOC1, SQSTM1, TNFRSF8, SCN8A, THY1, OCRL, PAFAH1B1, USP14, NR1H3, TBC1D7, PIK3R5, POU4F1, RRM1, MYO10, LRRK2, ZNF141, SCAP, VAMP7, TMED2, ZBTB32, SGPL1, PCYT1B, TDP2, PRKCG, THBS1, PAX2, MOCS2, P2RY12, TRIM58, PIK3CG, UBE3A, TRPM1, SPATA1, SLC4A5, UBE2N, SEMA7A, OR4D11, UBA6, SLC25A45, RAB2B, REG1B, SOST, NPEPPS, SLC1A1, TSPAN18, SPPL3, PRKACB, RUNX2, PLCG1, NPR3, RIPOR1, PHF10, NLRP6, ZNF268, RNF113B, PDGFRA, PARN, TRIM64C, USP26, PLCB1

Column: peerj-13-20467-s006.xlsx-c5_go_v2023_2_Hs_symbols-Unnamed_887
Genes (151): PIK3R3, TRIM59, PIK3R6, ZNF148, PARP16, PRKN, NPRL2, MTCL3, SCX, MARCHF7, TNF, RAB7B, YWHAE, TIGIT, SKIC8, PANK2, TNFRSF9, TRIM65, TCIRG1, SLC4A7, RIN1, PDLIM7, LEP, PHB1, RNF2, PLCG2, MZB1, QSOX2, ITM2C, SLC8A2, REG3A, NPNT, LRP5, HSD17B3, SLC26A6, RBM15, VAMP8, PRKG1, LPAR1, RORA, OR56A5, PCDHB13, KLRC3, NR2E3, TMEM38B, ZNF211, OGT, MS4A6A, PLEC, UBE3B, VIM, SOSTDC1, PRKCH, SERP1, RIPOR2, POU4F2, MRPS14, UBQLN1, LOX, SLC6A11, USP8, KLF13, VHL, SMPDL3B, LRG1, MAPK11, RUNX3, STK39, MAP10, SLC4A1, THBS2, KLHL20, SIN3A, UBXN2B, PAPPA, UCK1, TMEM100, LRRTM2, OR4D2, TEFM, UBE2J2, PHF12, OR1N1, SREBF1, MBIP, SGPP1, PIM1, STAT3, ZBTB33, SLC9B2, TMEM67, P2RY6, MORF4L1, ZNF335, MAPKAPK2, RALBP1, PCYT2, TSPY9, PPM1B, MYO16, PRRT1, SLC9A9, RRM2, SRRM4, PAX6, TWF2, TRIM21, SEPTIN7, RTF2, MAP3K7, TRPM2, SCARB2, PSME1, ZDHHC12, ONECUT1, NR1H4, TIAL1, WFS1, PCBP1, MYOCD, LRRTM1, MAFB, TPRN, NLRP7, USP47, SCGB1A1, SPATA16, UBA2, WTIP, TBC1D8, MYO3A, PSMC1, SLA2, TSC22D1, NFATC4, SLC25A47, TTLL13, SCN9A, STAU2, PKD2L1, RPS6KB1, VAMP3, SUN1, MYH14, PEX12, SRC, PEX26, PAK1, PDGFRB, SCARA3, TRIM22

Column: peerj-13-20467-s006.xlsx-c5_go_v2023_2_Hs_symbols-Unnamed_888
Genes (158): MBTD1, UCK2, SLBP, PHF14, SESN2, MARCO, MAIP1, PARD6A, POU6F1, PARL, TNMD, UBE2L3, PADI2, SCARA5, RPTOR, PCBP2, KLF14, TSC22D3, NR1I2, SLC6A12, LRRTM2, SLC4A8, UFD1, PCDHB15, PDIK1L, TNFRSF10A, MYH3, SLC9B1, PRKD2, SLC8A1, LRTM1, VAMP4, PRMT6, KLRC4, NAA15, TMEM215, TIFAB, NPLOC4, NR0B2, TRIM22, PSME2, ZNF365, PEX3, PAQR5, SLAMF1, LPCAT3, THBS4, ZNF169, RYR1, SRCIN1, RBP4, SMUG1, SCIMP, SPESP1, MS4A6E, SREBF2, NLRP8, SLC26A7, RORB, STOX1, SCARF1, ZEB2, MZT1, SEPTIN9, TSSK1B, PILRB, PEX13, SGPP2, SCNN1A, TRAK1, UBE3C, LGALS3, VPS11, PIK3R5, ONECUT2, MAP1S, TBC1D9B, PDPK1, PARP9, TSC1, MAP4K1, TELO2, RALGAPA1, VDR, RUVBL2, HSD17B4, RAD21, RNASE10, PRKN, TRIM25, PLEKHO1, VPS72, TRIM6, SETX, PRRT2, SRR, SMARCA2, SOX11, OR56B1, LRP6, PLEC, LEPROT, VEGFC, NR2F1, MAPK13, RIN2, PCBP3, SLC25A48, REG3G, TMEM79, PSMC2, TF, RRM2B, OR4D5, LRP8, KLLN, SLC8A3, OLAH, SCFD1, TRPM4, TJP1, RNMT, PDCD6, UBE2I, PHIP, MYO5A, PAX8, SUN2, OR1N2, STC1, TRIM68, PIM3, MRPS15, XIRP1, MYO1A, NFE2L2, USP9X, ITPK1, ZBTB34, UIMC1, QTRT1, SORL1, NR1H2, TMOD1, MORF4L2, PPP1R11, TTLL2, SIX1, TWIST1, ZC3H12A, LPL, MAPKAPK3, SEC11C, STAU1, XRCC5, PLEKHA7, STRC, ZNF212

Column: peerj-13-20467-s006.xlsx-c5_go_v2023_2_Hs_symbols-Unnamed_889
Genes (158): VGF, LRAT, TTLL3, TSC22D1, RPRD1B, PLK2, SLCO3A1, TEN1, SLC25A5, PARP3, KLF15, SLC4A9, PIK3R6, TSSK2, SH3YL1, LRRC14, RIN3, PEX14, RXRA, WDR26, PSME3, PRPF19, SCNN1B, TRIM69, TMEM59L, KMT2A, PAQR7, TRIM23, TFRC, TRIM32, UBL4A, LGALS8, SERPINE1, MYO6, MYO3A, OR56B2, SRF, PRKDC, LRTM2, XRCC6, PCDH15, TJP2, STAU2, MPHOSPH6, RRM1, ULBP1, SPINK2, TMOD2, RYR2, ZNF213, SLC1A1, SLC9B2, NAA60, QTRT2, KLRC4-KLRK1, TBPL1, TNFRSF10B, NFKBIA, LRP1, SLC6A13, PID1, NR1H3, STIL, SNCA, MAPKAPK5, SCEL, ULK1, NLRP9, RNPC3, PRKRIP1, PCDHGB1, PARN, PPARA, TRIM28, SIX2, RBPJ, SLC26A9, ITPKA, SCLT1, PDGFRA, OPA1, UCKL1, PASK, TRIM46, SOX17, SMARCA4, RAET1G, SFPQ, LRP8, HSD17B6, MYH6, LEPROTL1, MRPS16, PRTN3, TIPARP, OR4D6, ZFP36, ST3GAL1, NR1I3, ZNF385A, SEC13, VPS18, MBTPS1, SEC14L1, MAP2K6, TBCD, UBE2K, OMA1, VAMP5, MAPK14, TNN, PEX5, RALGAPA2, PAK1, PLN, LTA, RXYLT1, ZDHHC2, SRP9, STYXL1, UNC119, MAK, SCIN, RNF20, MITF, MARK3, TRIM62, SYT10, UBE3D, SH3BGRL, NR2F2, SMN1, PAXIP1, PIN1, SLAMF6, THOC1, SUZ12, PDK1, PINK1, PPP2CA, XIRP2, PDLIM1, VCL, TMF1, PHF19, TSLP, PEAR1, MS4A7, SOX9, ZBTB37, MAP4K2, PLK1, ZNF174, REL, PSMC3, TRPV1, NR1D1, NAA16

Column: peerj-13-20467-s006.xlsx-c5_go_v2023_2_Hs_symbols-Unnamed_890
Genes (157): MALL, MBTPS2, SELE, MRGBP, SLC6A14, SHOX, PINK1, WDR41, SLIT2, TTLL4, RNF41, OPRK1, THY1, RPS6KA1, PPP3CA, PLP1, MRPS17, OR1Q1, RELA, OR56B4, MAP4K4, NAA35, SIK1, STIM1, SAMHD1, TSSK3, NR2F6, YAP1, TCAP, VPS4B, MIXL1, RING1, LTB, TRPV2, TRIM24, MYO3B, ZNF175, PLN, SCFD1, TNF, SYNE2, UBL4B, NR2F2, PARD6B, ZBTB38, YPEL5, SIX3, SLC27A2, RRM2, PRR5L, PEX16, TMOD3, PCDH17, SLAMF7, UBE4A, KLRD1, SCNN1D, PSD, PARP4, PARP16, VEGFA, ITPKB, PLK2, VASN, MYH7, TRIM29, SCN11A, RYBP, RYR3, PDIA3, PIP4K2A, TRIO, TRIM7, TRIM64, VKORC1, SERPINF1, PRKX, LRP1, MSH6, MAPK9, RALGAPB, TSPAN2, OPA3, TNFRSF11A, SYK, RBPMS2, ZDHHC8, NACC2, STK38, LRRC15, SPART, PBRM1, ULK2, TWIST1, VIP, PEX5L, PDK2, MYO9A, SOCS1, SOX9, PIK3CA, PATL1, PAQR8, SRGAP2, PHF21A, TBX5, PCLO, TRIM41, PSRC1, UCN, OR4D9, SHFL, MARK1, SLC1A2, ZNF488, TJP3, STK11, LTA, TGFBR1, TMIGD2, TLR3, PECAM1, SLC9C1, KLF16, SDC1, KNG1, SLC5A1, ST6GAL1, SMN2, UGP2, NLRX1, SPINK5, NFKBID, TENT4A, ULBP2, LRRC32, RAB11FIP5, LGALS9, PILRB, USH1C, NR2C1, PPARG, MAP3K11, SEC16A, RAMP2, MARVELD3, PSMC4, SLC25A51, PDX1, PRLR, SMARCB1, LRP8, ZNF580, ZNF215, TNR, HSD17B7, NR1H2

Column: peerj-13-20467-s006.xlsx-c5_go_v2023_2_Hs_symbols-Unnamed_891
Genes (155): SCN11A, PLXDC1, TRIOBP, MAPKAPK2, SHMT1, HSD17B8, SLC6A15, ORMDL1, ZNF177, STK40, MAVS, PATJ, PSD2, NFKBIZ, RAB32, SLAMF8, MAPK1, OR5A1, LTB, SDC4, SLC28A2, TLN1, SPTLC1, ZNF217, TWIST2, NR1H3, NR2C2, PIK3CD, UHMK1, SCN1B, TLR9, OR1S1, LRP5, PIN1, PARS2, VPS11, TNFAIP2, TAAR5, SYNPO2L, NAF1, PRNP, PCSK1, MYO9B, RAMP3, PIWIL2, MRPL44, SLC25A1, STAR, SELENOK, SPP2, PPP1R13L, LRRC19, PRSS16, VGLL4, SMARCC1, TTLL5, SLC9C2, PDK3, PARVA, UBL5, MYH9, NR4A2, ZBTB39, PARK7, MARK2, WDR5, SLC5A10, OPRL1, SCNN1G, NAA38, OR4E1, PCID2, VCAM1, ULBP3, ROBO1, RINL, PATL2, LRPPRC, MC1R, TNFSF10, PRLR, RELB, PEX2, PORCN, RALGDS, TRPV3, SCCPDH, TIE1, SIX4, SRGAP2C, TNS2, PSMC5, SEC16B, LTBP1, KLF17, TRIM71, TNC, ZP3, PEX6, TGFBRAP1, RC3H2, SALL1, USP16, PHF24, PRDX2, TMOD4, NRDC, TENT4B, MALRD1, ZNF703, TRIM26, YBX3, PLK3, MYO7A, PCDH8, LRRK2, SYNGR3, SMPX, MAP3K20, PIP4K2B, PTEN, UNC13A, PDIA5, SOCS2, TRIM34, ZG16, TCHP, KLRF2, MRPS18A, UBE4B, SERPINF2, RRM2B, VPS54, NMI, PEF1, SPI1, RPS6KA3, SLC25A52, STYX, TSPO2, SCAP, TRIM44, SHOX2, SIRT1, PEG3, ITPKC, KPNA1, TSSK4, LGMN, TRIM64B, STRA8, SMAD7, MSLN, MMD, ZFAND1

Column: peerj-13-20467-s006.xlsx-c5_go_v2023_2_Hs_symbols-Unnamed_892
Genes (158): MKLN1, TRPC5, ZPBP, NR2E1, PEX26, MAP3K7, STYXL1, LTBP4, MAPK3, TLN2, STOX1, MMD2, STRBP, KLRG1, NRDC, RFPL1, PINK1, PSEN1, LGR6, SCN1A, TGOLN2, MRPS18B, PCSK2, UBR5, PLXNA1, PIK3R1, PCK1, PLK4, TRIM72, SRI, TEP1, SDHA, UST, MCL1, TOB1, SYPL2, TXNDC12, RPS6KA4, PPIF, JAK1, SCRIB, KGD4, STARD4, ZBTB4, NRG1, PER2, TTC7A, NOD1, OR1S2, PSMC6, YES1, KRAS, SIRT2, PCBP4, OPRM1, ZNF180, SLC5A11, MARK3, KLF2, SOCS3, LTBP3, TNF, TTLL6, SEC61A1, LHCGR, SELENOS, SALL4, PTGES3, NACC2, PPP1R16B, SPTLC2, PHF6, TLCD3B, UNC13D, TRIM64C, NR1H4, PIP4K2C, OR5A2, SDCBP, SIM1, MAP1A, WDR77, PCDHB10, NFRKB, TMED2, ORMDL2, TAC1, SCN11A, TRIM38, PDIA6, SMAD4, ZNF219, SKI, MAPT, TCIRG1, PEG10, ULK1, SMARCC2, LRRC15, SLC6A16, MYL2, PATZ1, PAX2, ROBO2, TRIM27, UBL4A, NRBP2, VEGFA, PRDX4, TRIM56, NAP1L1, PROC, TSSK6, PDK4, SMTN, PARN, SLC25A53, RARA, TMSB10, OR4E2, VPS18, PROM2, RAB40B, USP2, SLAMF9, SHMT2, SERPINI1, MYO9A, UHRF2, PKD1, RCN3, RRP8, SEC22A, SPRR2A, ZNHIT1, LTA4H, SLC25A15, PSD3, ZIC1, RLN1, LRPAP1, WBP2, LRSAM1, HSD3B7, VIL1, TCL1A, SPRED1, MYOD1, TNFRSF11A, RALGPS1, TRPV4, PEX7, PASK, SLC29A3, TNFSF11, MTOR, MAZ, SMCR8

Column: peerj-13-20467-s006.xlsx-c5_go_v2023_2_Hs_symbols-Unnamed_893
Genes (158): TRIM40, STAT3, PSD4, LRRC43, PSMD1, TUBB1, TRIM6, SZT2, TNFRSF1A, ZNF205, SLC6A17, LSM14A, MBIP, SPRED2, PDPK1, TTC12, PCDHB11, RPS6KA5, ZNF221, TMEM119, VANGL1, RUNX3, PBOV1, SEC22B, TXNDC5, OR4F15, NR2F6, SELENOK, UBXN2B, PINX1, STRA6, MME, LRRC26, PCID2, TRPV5, SCN2A, ORMDL3, SQSTM1, NRCAM, VPS54, USP22, WDR83OS, SLC25A6, PKD2, YWHAB, NGF, TLL2, WDR83, PEX5, SLC2A3, ULK2, VTCN1, TRPV2, PATL1, LHX1, MAP2K6, KREMEN1, MARK4, SKIL, SMARCA4, TAB1, PSMA1, STX2, MCM10, PROM1, MAP3K8, SDHB, MITF, SOCS4, RAB5IF, PIAS1, LTBP1, JAK2, UNC93B1, PPP3CB, TMSB15A, RFPL2, LIAS, PCP4, PROX1, TRIM73, SETDB1, MAPK8, PFN2, MYO9B, PDZD8, PGAP1, KLRK1, SLC25A2, MYL9, SCYL1, NAP1L2, THSD1, MTTP, PEX14, NTF3, SMARCD1, ZPBP2, SLC11A1, OPTN, TOB2, TNFAIP2, PRG2, NAE1, SRM, SEMA3A, MAVS, RALGPS2, SAMD1, SUFU, SDCCAG8, SLC5A12, SMTNL1, NSD2, ZBTB40, PAX6, RARG, SIRT3, PIM1, TMEM131L, PTH, PRKACA, PLXNA2, ROBO3, TTLL7, ULK1, MYOM1, MMP12, ZNF19, PJVK, PARP1, TACSTD2, PLK5, SKIC2, PDC, OR2A1, TNFSF15, TRIM65, NRIP2, SIM2, SPTAN1, TERB1, TRIM28, RDH10, UBL7, RLN2, KLF3, LTBP4, MSL1, MRPS18C, HSPA1A, TCTN1, SCNN1A, TEK, NOD2, SMG8, LY6H, VPS35

Column: peerj-13-20467-s006.xlsx-c5_go_v2023_2_Hs_symbols-Unnamed_894
Genes (159): MMP11, TNKS, PLRG1, PHAX, SMPD1, TICAM1, JAK3, VWDE, PKD2, WDTC1, KNG1, TLR2, TERB2, TRIM63, MARS1, LIG4, OSBP, ZBTB41, LTBP2, TUSC2, PEAK1, RREB1, SLC25A20, NRDC, PATL2, PPP3R1, MSL2, PFDN5, PDCD10, TTC21A, TP53, TRIM46, PKM, SCNN1B, RLN3, TRPV6, SMARCB1, TNFRSF1B, MRPS2, OR4F16, MAP4, KLF4, SVBP, OSM, LY96, PBXIP1, PITX3, ULK3, NGFR, SLC26A1, USP26, SCYL2, STAT5A, WASF1, ROBO4, UBQLN1, TENM1, LSM5, SMTNL2, SEMA3B, TRIM68, MYOM2, MAPK1, USP15, SELENON, TYRO3, VANGL2, PEDS1, PSMD10, PIP5KL1, PGAP1, TTLL8, MTUS1, SLC6A18, MBP, PLXNA3, PRKCA, TNFAIP3, ULK2, SIRT4, TMEM47, VPS4A, TSC22D4, NAP1L3, SLC2A4, TAFA4, SDHC, SLC5A2, NAIP, TACC1, SEC22B, NSF, MC1R, RAMAC, OR5AC2, NR3C1, SAMD11, ZNF224, MKRN2, NRIP3, WNT10B, HSPA1B, SKIC3, VPS54, REC8, PROX1, LRRC38, RASGRP1, SIRT1, TRIM29, UFM1, OR2A12, TMSB15B, MMP14, SOCS5, PRICKLE1, PEX5L, PTK2, PARP11, SEC22C, YWHAE, ZNF20, MYOC, SPRED3, STXBP1, LHX6, SETDB2, SMARCD2, SPX, TRIM74, RFPL3, MAPK8IP1, TAB2, PSMA2, PCDHB13, KRIT1, LY6G6D, PDCD6, PDE4B, LRRK2, PSEN1, SLC27A2, SCN2B, SRR, SREBF1, MYLK3, NOL3, PIAS3, RUVBL1, MCM2, SLC15A4, ZP3, RAB7A, PRR5, NTRK1, TCTN2, TMEM203, STRC, PCIF1

Column: peerj-13-20467-s006.xlsx-c5_go_v2023_2_Hs_symbols-Unnamed_895
Genes (157): TRIM65, TRIM5, TSC2, SLC7A11, WWP1, UBQLN2, TICAM2, MUC1, PHB2, TMSB15C, TLR3, MYOT, PCDHB14, STAT5B, USP29, TRIM7, TOM1L1, SMDT1, SCYL3, MLH1, PLSCR1, SCNN1D, UBE2B, SLC6A19, ULK4, PCIF1, YWHAG, TCTN3, PIAS4, SLC18A2, MYOM3, MRPS21, PKLR, PDE6A, PRCP, SEC23A, SETX, MC1R, RANBP1, LYN, LTBP3, MMP14, TACC2, SMARCD3, TENM2, WNT11, SLC2A5, WIF1, SLC25A34, IFT56, ZPR1, TAS1R1, MARS2, NTRK2, TMIGD1, MCF2, SOCS6, NANOS3, SREBF2, RECK, KRT18, SPRY1, TTLL9, VPS4B, MAP9, PSEN2, PEMT, OTOP1, SDHD, LIMA1, SNCA, TRIM75, OSBPL10, PARP2, TNFRSF12A, SVIP, KLF5, SLC5A3, ZBTB42, LILRA2, TRIM3, KPNA6, RRP1B, PDE12, MSL3, LRWD1, RUVBL2, RAC2, TAB3, RBBP5, SSBP1, PRR5L, SEMA5A, MMP2, SMPD3, PLXNB2, TNFSF11, ROCK1, PKHD1, TSKU, PGBD1, SLA2, PKD1, OR5AK2, NAP1L4, PCGF5, PSMA3, PTK2B, PEAK3, ZNF225, WDR11, HSPA8, PRKAR1A, PSMD11, STX2, SRGN, VASH1, NSG1, PSAP, MCM3, SKIC8, RP2, TWSG1, UMOD, MYO15A, OR2A14, RFPL4A, TP53I11, PDCL3, MAPK8IP2, PDCD6, SIRT3, SAMD7, MAPK11, NSFL1C, PLA2G10, PHAF1, NR3C2, SCN9A, LRRC52, OR4F17, USP17L2, NREP, ULK3, SEMG1, WBP2, NONO, TMF1, ZNF202, PEX6, SEMA3C, NIBAN2, LY6H, KALRN, LTA, SUFU, PSEN1

Column: peerj-13-20467-s006.xlsx-c5_go_v2023_2_Hs_symbols-Unnamed_896
Genes (151): WNT2, ZNF205, MRPS22, PEX7, SCNN1A, TMPRSS12, HTD2, PRKCD, SNAPIN, KARS1, PMF1, PLXND1, SOCS7, PSEN2, USP37, SERP1, ST13, TOPORS, PDE4B, MMP9, TTC8, SRI, PSMA4, OSBPL1A, TRIM77, PSAPL1, TUB, SAP130, SERPINE2, RET, SF3A2, WWP2, LTBP4, MAST1, UNC119, MUC12, MAPK14, SEMA3D, MCF2L, NR4A1, PHETA1, SUCLA2, ROCK2, OR2A2, SLC5A4, PRDM1, PEX16, PCIF1, TMSB4X, LILRB1, MSL3B, TMIGD2, TYRO3, PTPA, PKD2, TTK, MAPK8IP3, TRIM58, WNT10B, SMARCE1, SLC25A5, SENP6, NTRK3, MYPN, MMP12, WDR48, RTRAF, VASH2, PSENEN, LIMCH1, TRPV1, RPLP1, MMP24, UBE2Z, YWHAH, SMPD1, KLF6, SLC26A11, SLC6A2, PSMD12, NOP53, SLC2A8, NIN, UPRT, NTAN1, WNT1, PCSK1, MCM4, SCNN1G, TPCN2, PATZ1, MAPK1, NRG3, RANBP2, VSNL1, PID1, TP53INP1, TJAP1, SUFU, SNPH, USP36, SPRY2, SEC23B, TLR4, NAP1L5, PRRC1, TAS1R2, PCDHB16, PELO, OTUD3, LTF, SLBP, RAE1, ZBTB43, PECAM1, UBQLN3, TNFSF12, LYN, PKM, TRIM31, TEKT1, MYOT, PLA2G1B, SWAP70, KRT20, KRT1, USP18, SMYD3, MC4R, RXFP3, SLC22A13, TERF1, PDE3A, SLC2A10, TSG101, SIX1, LRRC55, TAOK1, RFPL4AL1, LYNX1, NUP107, RBBP9, SDC2, MYO18A, MLST8, SUN1, PDE6B, PGR, TACC3, ZNF226, OR4F21

Column: peerj-13-20467-s006.xlsx-c5_go_v2023_2_Hs_symbols-Unnamed_897
Genes (149): TSPO2, PELI2, LY6E, ZNF227, SMPD2, TRIM6, MORF4L2, TMOD3, MCOLN2, SLC26A2, KRT8, TRIM8, TAOK2, NUP133, RFTN1, KLF7, SEPTIN7, MCM5, VTI1B, PLAUR, PHETA2, SAP18, TLX2, SUCLG2, TRIM32, TSLP, TEKT2, SDC1, RUNX1, SYNCRIP, TNMD, MAPK3, SLC22A4, SESTD1, HTR2A, TPD52, SEMA3E, SEC24A, TPD52L1, PHB2, RANBP3, SUN2, VRK1, SLC30A1, MUC13, USPL1, SORD, TAF1, PER1, LTN1, MMRN1, TMSB4Y, NRL, SMPDL3B, LYPD1, ROR2, MCL1, SULF1, TTL, USP44, SNCA, KRT16, NUB1, PAX5, SLC39A10, PIF1, WNT3, OR4F29, NUAK1, WNT3A, SGSH, SRP14, PSMD13, PTPN1, PDE6G, PLA2G2C, PML, OR2A25, RGCC, SPRY3, NCK1, PCLAF, SNTB2, YWHAQ, PSMA5, STAT3, UBQLN4, SCNN1B, PHB1, KATNA1, PKIA, TAS1R3, XRCC4, NBL1, NINJ1, TUBA1A, PDE5A, MAST2, TTLL1, PSEN1, WNT7A, SIX2, PSTPIP1, OR5AL1, PGAP1, NOS3, LILRB2, SLC6A20, TP73, ZBTB45, RAF1, RPS27L, USP27X, MYO18B, PRICKLE1, VAT1, TNC, LY6G6D, ZNF217, TYROBP, SASS6, USP9X, SFRP1, SDC4, NR4A2, PCSK1N, SLC5A5, MT-ATP6, LRRC8A, UCN, OTUD4, OSBPL2, MRPS23, PDGFA, TERF2, MMP14, LIMD1, PRKG1, TLR3, MAPK9, WDTC1, PLA2G1B, MYOZ1, MLXIPL, SLC1A1, PSENEN, RBM10, MAPK12, PCDHB2

Column: peerj-13-20467-s006.xlsx-c5_go_v2023_2_Hs_symbols-Unnamed_898
Genes (155): KRT6A, SPHK2, MT-ATP8, PKIB, SULF2, MYOZ2, OTUD5, PLA2G3, ZNF229, PSG9, NCAM1, NAPA, TUBA8, TPX2, TNNC1, SSH2, MB, PER2, UBQLNL, PLA2G6, MACC1, PCM1, RANBP3L, KLF8, SULT1A1, LY86, ZNF219, TNF, TRIML1, PID1, PFN2, TEKT3, SNF8, MAPK13, WNT4, OR5AN1, USP47, TERF2IP, PDGFB, MDFIC, TNN, NCK2, SFRP4, SDK1, NUP153, OR2A4, SNX4, RPS6KB1, MAPKBP1, SLC5A6, SIX3, RUNX2, SDF2L1, SLC25A17, TAGLN3, PCDHB3, SEPTIN9, RPTOR, TUBA1A, LMNA, MMRN2, MYO19, USP29, UBA5, SLC6A3, SORBS2, PSMD14, NUS1, PCSK2, HYI, RAN, OSBPL3, PDE6H, TUBA1B, SEMA3F, WNT7B, PBX1, LYPD6, TUB, PHF10, PINX1, SMPD4, TRIM67, WNT3A, NIPBL, TAS2R1, YWHAZ, UCP2, SPRY4, NOX1, UTP25, SEC24B, MRPS24, SLC30A10, PTCH1, TPH1, SLC1A2, TAOK3, LRRK2, TRIM33, PGAP2, SCNN1D, VRK2, TTLL12, PRICKLE4, SFXN1, TPBG, STING1, LIN28A, RIGI, MLYCD, PRL, PICALM, TLX3, SNX10, SCAND3, LUM, NR4A3, MMP28, TAF1, WFDC1, PI4KB, PTPRC, MAST3, LY6H, XRCC5, TLR4, VCPKMT, KATNAL1, POC1B, MUC15, TNFAIP6, SLC34A2, PMP22, VEGFA, MOSMO, SAP30, PSMA6, ZBTB46, RBM14, PLCB1, TRIM9, SUN5, MCM6, RGMA, LACRT, OR4F3, MDK, SLC39A6, SLC26A3, NRN1, TESK1, SHMT1, NUDT15, PSMD10
